Paper: PMC9562239
Source: Rummagene, which extracts columns of genes from supplementary tables. Genes are given as human symbols even where the study used another organism, and not in the table's order.

Column: cells-11-02941.nxml--Names
Caption: In addition to epigenetic factors, BCSCs are also regulated by transcription factors (**Table 3**)  Transcription factors and co-activators regulating BCSCsOCT4KLF4KLF5C-MYCSOX2SOX9SLUGSNAILβ-cateninGLI1p65ERαFOXO3aTAZYAP
Genes (9): KLF5, SNAI2, SOX9, KLF4, SNAI1, YAP1, GLI1, SOX2, POU5F1
